Paper: PMC9386332
Source: Rummagene, which extracts columns of genes from supplementary tables. Genes are given as human symbols even where the study used another organism, and not in the table's order.

Column: ERJ-02057-2021.Appendix_2.xlsx-SCRNSHOT_genes_for_airway_wall-SCRNSHOT_probeset_discovAIR_Airway_Wall
Genes (51): ACAN, ALDH1A3, APOE, AREG, CAPS, CCL5, CD69, CD74, CDC20B, CENPF, CPA3, CST3, CXCL17, CYB5A, CYP2F1, DCN, FABP4, FCER1G, FHOD3, FOS, HLA-DRA, IFITM1, IGFBP7, IL7R, LCN2, LGALS1, LTF, MKI67, MUC5AC, MUC5B, NREP, PBK, PLD5, RGCC, RGS5, RHOB, RNASE1, RPS29, S100A2, S100A4, S100A9, SCGB1A1, SCGB3A1, SCGB3A2, SPARCL1, SRGN, TAGLN, TFF3, VIM, ZFP36L2, ZG16B

Column: ERJ-02057-2021.Appendix_2.xlsx-SCRNSHOT_genes_for_parenchyma-SCRNSHOT_probeset_discovAIR_Parenchyma
Genes (51): AGER, APOE, AREG, BTG1, CAPS, CCL5, CD52, CD69, CD9, CLDN5, CPA3, CST3, CYB5A, CYP2F1, DCN, FABP4, FBLN1, FCER1G, FOS, HLA-DRA, HPGD, IFI27, IFITM1, IGFBP7, IL7R, KRT15, LGALS1, MGP, MKI67, MSLN, NAPSA, NREP, PBK, RGCC, RGS5, RHOB, RNASE1, RPS29, S100A2, S100A4, S100A9, SCGB1A1, SCGB3A1, SCGB3A2, SPARCL1, SRGN, TAGLN, TFF3, TIMP1, VIM, ZFP36L2

Column: ERJ-02057-2021.Appendix_2.xlsx-In_Situ_Sequencing_genes-In_Situ_Sequencing_probeset_discovAIR_I
Genes (160): A2M, ACAN, ACKR1, ACTA2, ADIRF, AGER, AGR2, ALDH1A3, ANXA2, APOC1, APOD, APOE, AREG, ASCL3, ATP6V0B, BIK, BMX, BPIFB1, BTG1, C1QA, C1QC, C3, CAPS, CAV1, CCL21, CCL5, CD24, CD3D, CD3E, CD52, CD74, CD79A, CD8A, CD9, CDC20B, CDH2, CFD, CHI3L1, CLC, CLDN5, CLEC9A, CLU, COL1A1, COX4I2, CPA1, CPA3, CST3, CXCL3, CXCR2, DCN, DDIT4, DNAH12, EDNRB, EGR1, EPCAM, FABP5, FBLN1, FCGR2B, FCN1, FCN3, FHOD3, FKBP11, FN1, FXYD1, GADD45B, GAPT, GNLY, GPM6B, GPR183, GPX3, GRID2, GRP, GZMB, HDC, HES6, HLA-DPA1, HLA-DPB1, HLA-DQA1, HLA-DRA, HLA-DRB1, HSPB1, IER2, IFI27, IFITM1, IGFBP7, IL32, IL33R, JCHAIN, JUN, KDR, KLF6, KLRD1, KRT15, KRT5, LAMC3, LTBP2, LYZ, MCEMP1, MGP, MKI67, MS4A1, MSLN, MT1A, MT2A, MUC5AC, MUC5B, MYH11, MYL9, NKG7, NREP, PBK, PCSK1N, PLA2G2A, PLAC9, PLD5, PLIN2, PLVAP, PRSS23, RAMP2, RGCC, RGS13, RHOB, RNASE1, RPL27A, S100A11, S100A2, S100A4, S100A8, S100B, S100P, SAT1, SCEL, SCGB1A1, SEC11C, SERPINA1, SERPINB3, SFTPA1, SFTPB, SLC2A1, SLPI, SOSTDC1, SPRR1A, SPRR1B, SPRR3, SRGN, STEAP4, TAGLN, TCF21, TFF3, TIMP1, TOP2A, TPSAB1, TSC22D3, TXN, TYROBP, VIM, VSIG2, WFDC2, ZFP36, ZG16B
